Paper: PMC13570923
Gene lists read by software from the paper's tables and supplementary files (Rummagene). Names were converted to human gene symbols, whatever the organism studied; row order is not kept.

Column: v1.xml-Table_2-Unnamed_0
Genes (9): DHRS4L2, EFNA1, NDRG1, PRDX1, PSME1, SFRP1, SPAG1, TNFRSF8, WASHC3

Column: 415_2026_14112_MOESM1_ESM.xlsx-Table_1-Unnamed_0; 415_2026_14112_MOESM1_ESM.xlsx-Table_3-Supplemental_Table_3_Association_between_NPX_and_predicted_years_to_onset_according_to_linear_regression
Genes (439): ACVRL1, ADAM22, ADAM8, ADGRB3, ALDH1A1, AMFR, AMIGO1, AMPD3, ANXA3, AP3S2, APP, ARHGEF1, ARHGEF10, ARID3A, ARID4B, ARMCX2, ART5, ASAH2, ATF2, ATP5PO, ATXN2L, ATXN3, B4GAT1, BCAM, BCAN, BLOC1S3, BMP4, BRME1, BRSK2, BST1, BST2, C19orf12, C1QBP, C1QTNF6, C2CD2L, CACNA1C, CADPS, CALB2, CALCA, CALCB, CAMSAP1, CAPS, CASP7, CC2D1A, CCAR2, CCDC50, CCL19, CCL2, CCN5, CD109, CD164, CD164L2, CD177, CD274, CD300C, CD3D, CD63, CD74, CD8A, CD99, CD99L2, CDAN1, CDCP1, CDH15, CDH3, CDKL5, CEND1, CGN, CHCHD10, CHGB, CHLSN, CHMP1A, CIT, CLEC11A, CLEC14A, CLEC2L, CLGN, CLIC5, CLPP, CLSPN, CLSTN3, CNGB3, CNTN3, CNTN4, CNTN5, COL28A1, CORO6, CPA2, CPM, CPPED1, CRIP2, CRTAP, CRYBB2, CRYGD, CRYM, CSF2RA, CSNK2A1, CSPG5, CST5, CTNNA1, CTRB1, CTRL, CTSS, CUZD1, CXCL11, CXCL13, CXCL8, DBI, DCC, DCUN1D1, DDR1, DHRS4L2, DIPK1C, DKK1, DKK4, DLG4, DLGAP5, DNAJA4, DNAJC21, DNM3, DNMBP, DNPEP, DOC2B, DRAXIN, DSC2, DSCAM, DSG2, DXO, EBAG9, ECSCR, EDF1, EFHD1, EFNA1, EFNA4, EFNB2, EIF1AX, ELAVL4, ENO1, ENO2, EPHA10, EPHB6, EREG, EZR, F11R, FABP5, FAM171A2, FCER1A, FCER2, FGFBP3, FGR, FKBP14, FKBP4, FKBP7, FLRT2, FOLR2, FOSB, FRMD7, FRZB, FTCD, FUT8, GART, GAST, GBP1, GBP4, GCC1, GFRA3, GFRAL, GGT1, GID8, GIGYF2, GIPC2, GLB1, GNAS, GNLY, GOLM2, GPC5, GPKOW, GPR101, GPR158, GRIK2, GRIN2B, GRN, GSTP1, GSTT2B, GUCA2A, HARS1, HAVCR2, HDGFL2, HIP1R, HLA-A, HMOX2, HNMT, HNRNPUL1, HSD17B14, HTR1A, IFNGR2, IFT20, IGDCC3, IGF2R, IGFBP4, IL17RA, IL1R1, IL1RAP, IL34, IL6, IMPA1, IMPACT, IMPG1, ISLR2, JAM2, KCNC4, KCNIP4, KCTD5, KIAA0319, KIRREL1, KIRREL2, KLRC1, LAIR2, LAMP2, LAYN, LBR, LEO1, LETM1, LGALS8, LIF, LILRA2, LMNB2, LMOD1, LPO, LRFN2, LRP2, LRPAP1, LRTM2, MAG, MAP1LC3A, MAP2, MAPT, MASP1, MATN3, MDGA1, MESD, METAP1, MFGE8, MIF, MITD1, MMP3, MMP8, MMP9, MORC3, MRPL28, MRPL46, MRPL58, MSR1, MTHFD2, MYCBP2, MYO6, MYOC, NAAA, NAPRT, NARS1, NCAM2, NCAN, NDRG1, NEFL, NEO1, NFIC, NGF, NGRN, NID2, NLGN1, NLGN2, NMNAT1, NOMO1, NOS1, NOS3, NPM1, NPTX1, NRN1, NRP2, NRXN3, NSFL1C, NT5C1A, NTRK3, NUDT5, NXPH1, OBP2B, OCLN, OGN, OMP, OSBPL2, OTUD7B, OXT, PALM2AKAP2, PAMR1, PARK7, PCBP2, PCDH12, PDCD5, PEBP1, PECAM1, PHACTR2, PHOSPHO1, PIGR, PIK3IP1, PILRA, PLAU, PLIN1, PLSCR3, PLXDC2, PPCDC, PPP3R1, PRDX1, PRKAR2A, PRL, PRND, PRSS53, PSMD1, PSMD5, PSME1, PTPN1, PTPRN2, PTPRR, PTS, PVR, RAC3, RANBP2, RASA1, RBFOX3, RBKS, RBP1, REEP4, RELT, RGCC, RGMA, RGMB, RGS10, ROBO2, RWDD1, S100G, SAFB2, SATB1, SCARA5, SCARB2, SCARF2, SCN2A, SCN2B, SCN3B, SCT, SEMA4D, SEPTIN3, SEPTIN8, SERPINB1, SERPINB6, SERPINB9, SESTD1, SETMAR, SEZ6, SFRP1, SH3BGRL2, SIGLEC5, SLA2, SLC16A1, SLIT2, SMPD1, SMTN, SNAP25, SNCG, SNRPB2, SOD2, SORBS1, SPAG1, SPINK1, SPINK5, SPINT1, SPOCK1, SPTBN2, SPTLC1, STC1, STC2, STIP1, STX1B, STX3, SUMF2, SUOX, SUSD2, SV2A, SYT1, TAX1BP1, TBC1D17, TBCC, TFF1, THBS2, THY1, TIMM8A, TIMP4, TMEM25, TMPRSS11B, TMPRSS11D, TMPRSS5, TMSB10, TNFRSF10A, TNFRSF10B, TNFRSF1A, TNFRSF1B, TNFRSF21, TNFRSF6B, TNFRSF8, TNFRSF9, TNFSF14, TNIP1, TNR, TNXB, TPBGL, TSC22D1, TSPAN7, TST, TUBB3, TXLNA, TXNDC5, TXNDC9, TXNL1, TXNRD1, ULBP2, USP28, VAV3, VCAN, VGF, VSIG4, VSNL1, VTA1, VWC2, VWC2L, WARS1, WASHC3, WFIKKN1, WWP2, XRCC4, ZHX2, ZPR1
